Paper: PMC11456592
Gene lists read by software from the paper's tables and supplementary files (Rummagene). Names were converted to human gene symbols, whatever the organism studied; row order is not kept.

Column: 41419_2024_7038_MOESM1_ESM.pdf-7-Unnamed_7
Genes (7): BSG, CCL2, CXCL1, CXCL8, IL6, MIF, VEGFA

Column: 41419_2024_7038_MOESM2_ESM.xlsx-data-gene_symbol
Genes (802): A2M, ABCA10, ABCC3, ABCC5, ABCF3, ABCG8, ABHD14B, ACAD10, ACSL5, ACSM2A, ACTN2, ACTRT3, ADAMTS17, ADAMTS20, ADGRV1, ADORA3, AFG1L, AFM, AGAP6, AGBL2, AGPAT5, AHDC1, AK7, AKNA, ALCAM, ALDH16A1, ALDH18A1, ALKBH3, ALLC, ALPG, ALPP, AMBN, ANAPC1, ANK2, ANKEF1, ANKLE1, ANKRD36C, ANLN, ANPEP, ANXA10, APBA3, APPL2, AQP12B, AR, ARHGAP18, ARHGAP32, ARHGAP6, ARHGEF28, ARHGEF6, ARID3A, ARSA, ASS1, ATAD3B, ATE1, ATF7IP2, ATG2B, ATM, ATOSA, ATP13A2, ATP6V1B1, ATP6V1F, ATRN, ATXN3L, BAGE3, BCAR3, BCL2L13, BCLAF1, BCO2, BCR, BEND5, BEND7, BICC1, BLTP1, BPIFB6, BPIFC, BRCA1, BRWD1, BTBD6, BTBD7, BTNL9, C10orf90, C19orf33, C19orf73, C4orf17, C4orf50, C5AR1, C6orf163, CABYR, CACNA1B, CACNA1D, CACNA1E, CACNB4, CAP1, CAPN11, CAPN8, CAPZB, CAVIN2, CCDC110, CCDC141, CCDC18, CCDC80, CCKBR, CCNE2, CCZ1, CD1B, CD1D, CD40, CDHR5, CDK11B, CDKAL1, CDKL1, CDO1, CEACAM4, CELA3B, CENATAC, CENPK, CEP104, CEP126, CEP152, CEP162, CEP192, CEP290, CEP295, CEP89, CERS6, CES4A, CFAP43, CFAP44, CFAP57, CFAP74, CFAP96, CFLAR, CHD1, CHD9, CHIT1, CHRDL2, CHRNA1, CHST10, CIC, CIITA, CILP2, CLEC18B, CLEC4D, CLU, CLUH, CMTM4, CNMD, CNOT12, COG2, COL10A1, COL17A1, COL6A6, COL7A1, COLGALT1, COTL1, COX4I2, CPAMD8, CRACD, CREB3L2, CRNKL1, CROCC, CRYBB1, CSH1, CSHL1, CSTF2T, CTAG2, CTSF, CTTNBP2, CUBN, CUL1, CXCR3, CYB561, CYP11A1, CYP21A2, CYP26C1, CYP2C8, CYP2E1, CYP4B1, CYP4F12, DBX1, DCHS2, DCPS, DCTN2, DDX10, DEFB104B, DENND1C, DENND3, DERA, DGCR2, DHTKD1, DHX57, DISP1, DISP3, DLAT, DLG5, DLX3, DMP1, DMTF1, DMXL1, DNAAF11, DNAH10, DNAH12, DNAH14, DNAH17, DNAH3, DNAH9, DNAJB12, DOCK1, DOCK11, DOCK3, DOCK7, DPM1, DPP10, DPP6, DRC5, DUSP22, DVL1, DYRK1A, E2F2, EDRF1, EEF1D, EFCAB12, EFCAB8, EGFL8, EGFR, EHBP1L1, EIF4E1B, ELL2, ELOA2, ELP1, ELP6, ENTPD6, ENTPD8, ERICH1, ERN1, ESRRA, ESYT1, EXTL3, FAAH2, FAM120AOS, FAM151A, FAM153A, FAM168B, FAM90A1, FAM90A12, FAM90A20, FANCG, FARP1, FAT1, FBN2, FBXW10, FDXR, FEM1A, FERMT2, FGD3, FHAD1, FHDC1, FHIP1A, FHOD3, FIP1L1, FLG, FMO5, FOXM1, FOXP2, FRG2B, FRG2C, FUS, GALE, GALNT8, GAPDH, GAS2L2, GBP1, GBP4, GGT5, GHR, GIMAP8, GMEB2, GNG12, GOLGA8R, GOLGB1, GPALPP1, GPR155, GPR37, GPRIN2, GREB1, GRID2IP, GRM5, GRTP1, GSAP, GSN, GSPT2, GTF2I, GTF2IRD1, GUCA1B, GUCY1A2, GZF1, HEATR4, HEBP2, HECTD4, HERC6, HHIPL2, HIVEP2, HLA-B, HLA-C, HMGCLL1, HNRNPH3, HOXD9, HSD17B1, HSD17B11, HSD17B13, HSD17B14, HSPA1B, HSPG2, HTR3E, HYDIN, HYKK, ICAM5, IFNA13, IFNGR2, IFNL2, IFT172, IGHMBP2, IL36A, IMPG2, INPPL1, INSRR, IQCH, IQSEC1, IREB2, IRF2BP2, ITGA3, ITGAX, ITGB6, ITIH1, ITPA, JMJD6, KANK1, KANSL1, KANSL2, KANSL3, KATNB1, KCNJ12, KCNJ2, KDM6B, KIAA0319, KIAA1549, KIAA1671, KIFAP3, KIR2DL4, KIR2DS4, KIR3DL2, KIR3DL3, KLK11, KLK14, KMT2A, KPLCE, KPRP, KRAS, KRT18, KRT39, KRT85, KRTAP1-3, KRTAP10-11, KRTAP10-2, KRTAP10-4, KRTAP4-11, KRTAP4-4, KRTAP5-2, KRTAP5-5, KTN1, LAD1, LAMA1, LAMA5, LAMB2, LARGE1, LCE1B, LDLR, LGALS9C, LHFPL1, LIAT1, LILRA6, LMAN1L, LMX1A, LONP2, LOXHD1, LRRC32, LRRC37A3, LRRC7, LRRC74A, LRRTM4, LRTM3, LSG1, LTB, LTC4S, LUC7L, LY75, LY9, LYST, M1AP, MACF1, MADD, MAF, MAOA, MAP1B, MAP3K1, MAP3K2, MAP7, MAP7D3, MAPT, MARCHF8, MBTPS2, MCEE, MCF2L, MCFD2, MCRS1, MDN1, MED12, MED22, MEGF9, MEIG1, MET, MGA, MICAL2, MINAR1, MKI67, MLXIPL, MMAA, MMGT1, MMP26, MORN4, MPP1, MRC2, MRM1, MROH7, MRTO4, MSH3, MST1, MSTO1, MTCL1, MTSS1, MTSS2, MUC12, MUC19, MUC4, MYB, MYH11, MYH4, MYH9, MYO10, MYO1G, MYO9B, MYSM1, MYT1L, NACA2, NADK2, NAIF1, NAPRT, NBN, NEDD4, NFATC1, NFATC4, NFE2L3, NLGN1, NLRP6, NOC2L, NOG, NOTCH2, NSD2, NSUN3, NUDT10, NUP153, NUP214, NUP93, OAS3, OBI1, OBSCN, OBSL1, OC90, OCEL1, OCLN, OGDHL, OPLAH, OR10G8, OR10H3, OR14A2, OR1E2, OR2A1, OR2A25, OR2A7, OR2T2, OR2V2, OR4A5, OR4D1, OR4N4, OR4S2, OR51I2, OR51Q1, OR52K2, OR52M1, OR5H15, OR5M8, OR6P1, OR8B4, ORM2, OTOF, OTUD7A, OVCA2, PAICS, PAPOLB, PAPPA2, PATL1, PAX1, PAXBP1, PBRM1, PBX1, PBX2, PCDHA4, PCSK6, PDE1C, PDE4DIP, PDE5A, PDIA6, PDPR, PDXDC1, PDZD2, PEA15, PEX7, PHF12, PHIP, PHLDB2, PHRF1, PIGR, PIK3C3, PKDREJ, PKN3, PLAAT5, PLCB3, PLEC, PLEKHN1, PLXNB2, PLXNC1, PNP, PODXL, POLR1E, POLR3A, POP1, POTEF, POTEH, POTEM, POU4F2, PP2D1, PPFIA2, PPL, PPP1R35, PRAM1, PRAMEF5, PRB2, PRDM11, PRELID2, PRKCI, PROS1, PRR13, PRR14, PRR23B, PRSS2, PRUNE2, PSG1, PSG11, PSMD14, PTH1R, PTPN12, PTTG1IP, PTX4, RAB11FIP1, RAB5B, RABL2A, RABL6, RAD9B, RAI14, RALGAPA2, RANBP2, RAP2C, RASA4, RASSF7, RASSF8, RBM20, RBM38, RBP3, REG4, RELCH, REV3L, REX1BD, RFX1, RGS9, RHCE, RIMBP2, RIMBP3, RIMS1, RIN2, RLBP1, RMND5A, RNF111, RNF125, RNF135, RNF180, RNF214, ROBO2, RPL14, RPS6KA2, RPS6KA5, RRBP1, RSBN1, RTEL1, RTN4R, RUMY1, RUNX1T1, RXFP3, SAMD1, SAMD9, SAMD9L, SASH1, SAXO4, SAYSD1, SCARB1, SCNN1A, SDHB, SEC31A, SEMA3C, SEMA3D, SEMA4D, SEMA6B, SEMA6C, SERPINA7, SERPIND1, SERPINE2, SETD1A, SGK2, SH3PXD2A, SH3TC1, SIGLEC10, SIGLEC15, SIK1, SIPA1L3, SLC10A5, SLC12A2, SLC12A4, SLC16A4, SLC16A5, SLC17A3, SLC18A1, SLC25A19, SLC25A52, SLC34A3, SLC35G3, SLC43A1, SLC4A9, SLC5A5, SLC6A18, SLC9C1, SLCO5A1, SMAD1, SMPD1, SMR3A, SMUG1, SNX25, SP140L, SPACA7, SPATA17, SPDYE5, SPIN1, SPNS2, SPOCD1, SPOCK2, SPPL2B, SPRED1, SPRY4, SPTA1, SREBF2, SRMS, SSU72, STAT1, STPG4, SULT1B1, SUN1, TAF6L, TAS1R3, TAS2R5, TBC1D4, TBC1D8, TBK1, TBX18, TCHH, TCOF1, TEAD2, TENM4, TENT5C, TEX13A, TEX35, TGIF1, THADA, THBS3, THUMPD1, TIMELESS, TLR1, TLR2, TLR6, TM9SF1, TM9SF4, TMC3, TMEM135, TMEM169, TMEM175, TMEM184B, TMEM186, TMEM239, TMEM52B, TMEM67, TMPRSS12, TNFAIP1, TNIP3, TNRC18, TNRC6A, TNXB, TOPAZ1, TRAF2, TRAF3, TRANK1, TRIM24, TRIM40, TRIM41, TRIM46, TRIM64C, TRIM67, TRPM2, TRPM7, TSLIG3C, TTC17, TTC24, TTK, TTN, TUB, TUBA3D, TUBB8B, TXN, TYW1, UBE3A, UBXN6, UGGT2, UGT1A4, ULK2, UNC93A, UPB1, UPF1, UPF3B, USP2, USP31, USP33, USP50, UTP4, VCX2, VEGFB, VMA21, VPS16, VTI1B, WBP2, WDR35, WNT5B, XPA, XRN1, YARS2, YBX2, YY1AP1, ZBTB3, ZER1, ZFP28, ZFYVE16, ZFYVE21, ZIC3, ZKSCAN7, ZMYND15, ZNF106, ZNF107, ZNF112, ZNF208, ZNF273, ZNF333, ZNF347, ZNF354C, ZNF366, ZNF382, ZNF518B, ZNF526, ZNF536, ZNF581, ZNF594, ZNF621, ZNF626, ZNF830, ZNG1A, ZP3, ZPBP2, ZZEF1

Column: 41419_2024_7038_MOESM3_ESM.xlsx-cluster_markers-gene
Genes (1592): ABCF1, ABCG2, ABHD14A, ABHD3, ABI1, ABL2, ACAA2, ACAP2, ACAT1, ACBD3, ACIN1, ACO1, ACSL4, ACTB, ACTG1, ACTL6A, ACTN1, ACTR2, ACTR3, ADAM10, ADAM9, ADAMTS1, ADH5, ADM, ADRM1, AFG3L2, AHI1, AHNAK, AK2, AK6, AKAP12, AKAP9, AKR1A1, AKR1B1, ALCAM, ALDH1A3, ALDOA, ALG3, ALG5, ALG8, AMOTL2, ANAPC11, ANGPTL4, ANKLE2, ANKRD11, ANKRD12, ANKRD39, ANLN, ANP32A, ANP32B, ANP32E, ANPEP, ANTXR2, ANXA1, ANXA2, ANXA5, AP3D1, AP3S1, APLP2, APOBEC3C, APP, APRT, ARF1, ARGLU1, ARHGAP18, ARHGAP29, ARHGDIB, ARID4A, ARID4B, ARL13B, ARL14EP, ARL3, ARL6IP5, ARL8B, ARLN, ARPC2, ARPC3, ARPC5, ARPC5L, ARPP19, ASAP1, ASPH, ASPM, ATAD2, ATF4, ATG3, ATP13A3, ATP1B3, ATP2A2, ATP2B1, ATP5F1A, ATP5F1C, ATP5F1E, ATP5IF1, ATP5MC1, ATP5MC2, ATP5MC3, ATP5ME, ATP5MF, ATP5MG, ATP5MJ, ATP5MK, ATP5PD, ATP5PF, ATP5PO, ATP6AP1, ATP6V0B, ATP6V0E1, ATP6V1D, ATP6V1E1, ATP6V1F, ATP6V1G1, ATRAID, ATRX, AUP1, AURKA, B2M, BANF1, BASP1, BAZ1A, BAZ1B, BBX, BCAP31, BCAR3, BCAT1, BCCIP, BCHE, BCLAF1, BDP1, BET1, BEX1, BEX3, BICC1, BIRC3, BLVRA, BMS1, BOD1L1, BPTF, BRD2, BRD4, BST2, BTF3, BTG1, BTG2, BTG3, BTN3A2, BUB1, BUB3, BUD23, C11orf58, C12orf57, C12orf75, C15orf61, C19orf53, C1QBP, C3, C9orf78, CAB39, CACYBP, CADM1, CALD1, CALM1, CALM2, CALR, CAMK2N1, CAMSAP2, CAMTA1, CANX, CAPN2, CAPZA1, CAPZA2, CAPZB, CARS1, CASP4, CASP8AP2, CAST, CAV1, CAVIN1, CBX3, CBX5, CCAR1, CCDC112, CCDC167, CCDC174, CCDC34, CCDC50, CCDC59, CCDC80, CCDC88A, CCDC91, CCN1, CCN2, CCNB1, CCNB2, CCND1, CCND2, CCNI, CCNL1, CCR1, CCSER2, CCT3, CCT6A, CCT7, CD109, CD151, CD163L1, CD320, CD38, CD44, CD59, CD63, CD8B, CD9, CDC123, CDC37, CDC42, CDC42BPA, CDC42EP3, CDC5L, CDCP1, CDH2, CDK12, CDK17, CDK2AP2, CDKN2A, CEBPB, CEBPZ, CENPE, CENPF, CENPH, CENPM, CENPU, CENPX, CEP135, CEP152, CEP170, CEP290, CEP295, CEP350, CEP57, CFL1, CFL2, CHAF1A, CHCHD10, CHCHD2, CHD1, CHD2, CHD4, CHMP2B, CHMP4B, CIAO2A, CIAO2B, CISD1, CISD3, CITED2, CKAP2, CKAP4, CKS1B, CKS2, CLDN11, CLEC2B, CLIC2, CLIC4, CLIP1, CLMP, CLNS1A, CLSPN, CLTA, CLTC, CMAS, CNBP, CNDP2, CNIH3, CNIH4, CNN3, CNTLN, COA1, COA3, COA4, COA6, COL16A1, COL1A1, COL1A2, COL6A1, COL6A2, COL7A1, COMMD6, COPS3, COPS6, COPS9, CORO1C, COTL1, COX14, COX17, COX4I1, COX5A, COX5B, COX6A1, COX6B1, COX6C, COX7A2, COX7B, COX7C, COX8A, COXFA4, CPNE3, CPSF2, CREBRF, CREG1, CRIM1, CRK, CSDE1, CSE1L, CSF2, CSF3, CST3, CSTB, CTBP2, CTNNAL1, CTNNB1, CTSB, CTSC, CTSL, CTSS, CTTN, CUTA, CWC15, CWC22, CWC25, CX3CR1, CXCL2, CXCL3, CXCL5, CXCL6, CXCL8, CYBA, CYC1, CYCS, CYP51A1, CYRIB, CYTH1, DAB2, DAD1, DBI, DCAF13, DCBLD2, DCTPP1, DCXR, DDIT3, DDOST, DDR2, DDX1, DDX21, DDX24, DDX27, DDX3Y, DDX46, DDX50, DEK, DENR, DERL3, DGUOK, DHCR7, DHX15, DHX29, DHX36, DIAPH3, DIMT1, DKC1, DKK1, DLC1, DLD, DMAC1, DNAJA1, DNAJC13, DNAJC15, DNAJC19, DNAJC2, DNAJC8, DNER, DNMT1, DNMT3A, DNPH1, DNTTIP2, DPM2, DPM3, DPP7, DPP9, DRAM1, DRAP1, DSN1, DST, DSTN, DUSP22, DUSP5, DUSP6, DUT, DYNC1H1, DYNC1I2, DYNC2H1, DYNC2I2, DYNLL1, DYNLRB1, DYNLT1, E2F7, EBNA1BP2, EBP, ECH1, ECHDC1, ECHS1, ECI2, EEA1, EEF1E1, EEF2, EGFL7, EGFR, EIF1, EIF1AX, EIF2A, EIF2S1, EIF2S2, EIF3A, EIF3E, EIF3H, EIF3I, EIF3J, EIF3K, EIF4A2, EIF4E2, EIF4EBP1, EIF4G1, EIF4G2, EIF4G3, EIF5, EIF5A, EIF5AL1, EIF5B, EIF6, ELK3, ELL2, ELOB, ELOC, EMB, EMG1, EMP1, ENAH, ENY2, EPB41, EPB41L2, EPRS1, EREG, ERGIC2, ERH, ERLEC1, ERP29, ESF1, ESM1, ETFA, ETS1, ETS2, EXOSC7, EXOSC8, EXOSC9, EXT1, EZH2, EZR, F2R, FADS1, FADS2, FAM111A, FAM114A1, FAM120A, FAM162A, FAM204A, FAM50A, FAU, FBN1, FDFT1, FEN1, FERMT2, FEZ2, FGF2, FGF5, FH, FHL2, FIBP, FILIP1L, FKBP11, FKBP14, FKBP2, FKBP3, FLNA, FMNL2, FN1, FNDC3B, FOSL1, FOXP1, FRA10AC1, FRG1, FRMD6, FSCN1, FSTL1, FTL, FUBP1, FUS, FXR1, FYRD1, GABARAPL2, GADD45A, GADD45B, GADD45GIP1, GAL, GCC2, GDNF, GGCT, GGH, GGNBP2, GINS2, GLO1, GLRX2, GLRX3, GMFG, GMNN, GNAI2, GNAS, GNG11, GNG12, GNG5, GNL3, GOLGA4, GOLGB1, GPAM, GPATCH4, GPATCH8, GPBP1, GPM6A, GPNMB, GPX1, GPX4, GPX7, GREM1, GRN, GRPEL1, GSPT1, GSTO1, GSTP1, GTF2A2, GTF2F2, GTF3A, GTF3C6, GTPBP4, GTSF1, GUK1, GUSB, GYPC, H1-0, H1-2, H1-3, H1-4, H2AZ1, H2AZ2, H3-3B, H4C3, HADHA, HAGHL, HAS2, HAT1, HAUS1, HAX1, HCLS1, HDAC2, HDDC2, HDGF, HDGFL3, HDLBP, HECTD1, HELLS, HERC4, HERC5, HERPUD1, HEXA, HEXB, HIBCH, HIF1A, HIGD2A, HINT1, HINT2, HIRIP3, HK1, HLA-A, HLA-B, HLA-C, HLA-E, HLTF, HMGA1, HMGA2, HMGB1, HMGB2, HMGCR, HMGCS1, HMGN1, HMGN2, HMGN5, HMMR, HNRNPA1, HNRNPA2B1, HNRNPA3, HNRNPAB, HNRNPD, HNRNPDL, HNRNPF, HNRNPH3, HNRNPK, HNRNPM, HNRNPU, HOOK3, HOXB7, HP1BP3, HPCAL1, HPF1, HPRT1, HSBP1, HSD17B10, HSD17B8, HSP90AA1, HSP90AB1, HSP90B1, HSPA4, HSPA5, HSPA8, HSPA9, HSPB1, HSPD1, HSPE1, HSPH1, HYCC1, HYOU1, HYPK, IBTK, ID2, IDI1, IER2, IER3IP1, IFI16, IFI6, IFIT3, IFITM3, IFT25, IGF2BP1, IGF2BP2, IGFBP3, IL13RA2, IL1A, IL1B, IL32, IL6, IL6ST, ILF3, IMP3, INHBA, INSIG1, IPO7, IQGAP1, IQGAP2, IRF4, ISCU, ISG15, ISG20, ITGA2, ITGA5, ITGA6, ITGB1, ITGB3BP, ITM2C, ITPRID2, ITPRIPL2, IWS1, JCHAIN, JMJD1C, JSRP1, JTB, JUN, KANK2, KCNJ3, KCNMA1, KDELR2, KDM5A, KGD4, KHDRBS1, KIF20B, KIF5B, KIFBP, KLF6, KMT2A, KPNB1, KRT10, KRT18, KRT7, KTN1, LAGE3, LAMA4, LAMB1, LAMC1, LAMTOR4, LAMTOR5, LAPTM4A, LAYN, LBR, LCLAT1, LCP1, LDHA, LDHB, LGALS1, LGMN, LIMA1, LIMS1, LITAF, LMAN1, LMAN2, LMNA, LMO4, LOXL2, LPP, LRPAP1, LRRFIP1, LRRFIP2, LSM3, LSM4, LSM5, LSM7, LSM8, LSS, LTBR, LUC7L3, LUZP1, LYAR, LYRM4, MACF1, MAD2L1, MAF, MAFF, MAGEA1, MAGED1, MAL, MANF, MAP1B, MAP2K2, MAP2K3, MAP3K2, MAP3K20, MAP4K4, MAP9, MAPK1, MATR3, MCFD2, MCM3, MCM7, MCMBP, MCRIP2, MCUB, MCUR1, MDH1, MDH2, MESD, METAP2, METRNL, METTL26, METTL5, MGLL, MGST1, MICOS10, MICOS13, MIMS2, MIS18BP1, MKI67, MLEC, MMAB, MMADHC, MME, MMP1, MMP14, MMP3, MNAT1, MORF4L1, MPC1, MPC2, MPHOSPH10, MPZL1, MRFAP1, MRGBP, MRPL1, MRPL11, MRPL14, MRPL16, MRPL17, MRPL18, MRPL34, MRPL36, MRPL41, MRPL48, MRPL51, MRPL52, MRPL57, MRPS14, MRPS16, MRPS21, MRPS33, MRPS34, MRPS6, MSANTD3, MSMO1, MT-ATP6, MT-CO1, MT-CO2, MT-CO3, MT-CYB, MT-ND1, MT-ND2, MT-ND3, MT-ND4, MT-ND4L, MT-ND5, MT-ND6, MT1E, MT1X, MT2A, MTDH, MTF2, MTHFD2, MYC, MYDGF, MYH9, MYL12A, MYL6, MYO1B, MYOF, MZB1, NAA15, NABP1, NACA, NAMPT, NAP1L1, NARS1, NASP, NAV1, NAV3, NAXE, NCKAP1, NDFIP1, NDUFA1, NDUFA12, NDUFA13, NDUFA2, NDUFA3, NDUFA5, NDUFA6, NDUFAB1, NDUFAF3, NDUFB1, NDUFB10, NDUFB11, NDUFB2, NDUFB3, NDUFB4, NDUFB5, NDUFB6, NDUFB7, NDUFB8, NDUFB9, NDUFC1, NDUFC2, NDUFS5, NDUFS6, NDUFS8, NDUFV1, NEDD4, NEDD8, NEFH, NEK7, NEMF, NEXN, NF2, NFE2L1, NFE2L2, NFIC, NFKBIA, NFKBIZ, NHP2, NIBAN1, NIPBL, NIPSNAP2, NKTR, NME1, NOB1, NOC3L, NOL8, NOP10, NOP53, NOP56, NOP58, NPC2, NPM1, NPTN, NQO1, NR2F2, NR3C1, NRG1, NRIP1, NRP1, NSA2, NSRP1, NT5E, NTM, NUCKS1, NUCLEOLIN, NUDC, NUDT5, NUDT8, NUF2, NUPR1, NUSAP1, NUTF2, OAZ1, OCIAD1, OCIAD2, ODC1, ODF2L, OFD1, OGA, OGFRL1, OLA1, ORMDL1, OSBPL8, OSBPL9, OST4, OSTC, P4HB, PA2G4, PABPC1, PAK1IP1, PAPSS2, PARK7, PARP1, PBDC1, PCLAF, PCM1, PCNA, PCNT, PCNX4, PCP4, PDAP1, PDCD10, PDCD6, PDE4DIP, PDHA1, PDIA3, PDIA4, PDIA6, PDLIM4, PEA15, PEBP1, PFDN2, PFDN4, PFN1, PGD, PGK1, PGRMC1, PHACTR2, PHAX, PHF14, PHF19, PHF20, PHF20L1, PHF3, PHIP, PHLDA1, PHLDA2, PHPT1, PID1, PIM2, PKM, PKN2, PLAC8, PLAUR, PLIN2, PLOD2, PLP2, PLPP5, PLS3, PMAIP1, PMM2, PMPCB, PNISR, PNN, POLD2, POLE3, POLE4, POLR2G, POLR2J, POLR2K, POLR2L, POLR3G, POLR3GL, POLR3K, POMP, POP7, POU2F2, PPA1, PPFIBP1, PPIF, PPIG, PPIH, PPIL4, PPM1G, PPP1R12A, PPP1R15A, PPP1R2, PPP1R7, PPP2CA, PPP2R2A, PPP3CA, PPP4R2, PPT1, PQBP1, PRDX1, PRDX3, PRDX4, PRDX5, PRKAR1A, PRNP, PRP4K, PRPF38B, PRPF40A, PRPF6, PRRC2C, PRRG3, PRRX1, PSAP, PSIP1, PSMA1, PSMA2, PSMA3, PSMA4, PSMA7, PSMB1, PSMB3, PSMB4, PSMB5, PSMB6, PSMB7, PSMB9, PSMC2, PSMC3, PSMC5, PSMC6, PSMD1, PSMD10, PSMD14, PSMD2, PSMD7, PSMD9, PSME1, PSME2, PSMG2, PSMG4, PTMA, PTP4A2, PTPN1, PTPN11, PTPN12, PTPN14, PTPRF, PTTG1, PTTG1IP, PUM3, PURA, PVALB, PXN, PYCR2, PYURF, QKI, QPRT, QSOX1, RAB13, RAB32, RAB34, RAB3B, RAB3GAP1, RAC1, RAD21, RAI14, RALA, RALB, RAN, RANBP1, RANBP2, RAP2B, RARS1, RASSF8, RBBP6, RBBP7, RBBP8, RBFOX2, RBIS, RBM25, RBM39, RBM42, RBM5, RBM8A, RBMS1, RBPJ, RBX1, RCAN1, RCN1, RCSD1, RDX, REEP5, REST, REXO2, RFC1, RFC4, RFLNB, RGS10, RGS3, RHOBTB3, RIF1, RIOK3, RNASEH2B, RNASEH2C, RNASET2, RND3, RNF114, RNF181, RNF20, RNPS1, ROCK1, ROCK2, ROMO1, RPA3, RPF1, RPF2, RPL10, RPL10A, RPL11, RPL12, RPL13, RPL13A, RPL14, RPL15, RPL18, RPL18A, RPL19, RPL23, RPL23A, RPL24, RPL26, RPL26L1, RPL27, RPL29, RPL3, RPL30, RPL31, RPL32, RPL34, RPL35, RPL35A, RPL36, RPL36AL, RPL37, RPL39, RPL4, RPL41, RPL6, RPL7A, RPL8, RPLP0, RPLP1, RPLP2, RPN1, RPS11, RPS12, RPS13, RPS14, RPS15, RPS15A, RPS16, RPS18, RPS19, RPS2, RPS20, RPS23, RPS24, RPS25, RPS27, RPS27A, RPS28, RPS29, RPS3, RPS3A, RPS4X, RPS4Y1, RPS5, RPS6, RPS7, RPS8, RPS9, RRM1, RRM2, RRP15, RSF1, RSL1D1, RSL24D1, RSRC2, RTF1, RTN3, RTN4, RWDD1, S100A11, S100A13, S100A16, S100A4, SAFB2, SAR1A, SASH1, SAT1, SCAMP2, SCARB1, SCD, SCFD1, SCG5, SCOC, SCP2, SCRN1, SDAD1, SDCCAG8, SDHA, SDHAF3, SDHB, SDHD, SEC11C, SEC61B, SEC61G, SEC62, SEC63, SELENOF, SELENOK, SELENOM, SELENOS, SELENOT, SEM1, SENP6, SERBP1, SERF2, SERINC1, SERINC3, SERP1, SERPINB2, SERPINB7, SERPINE1, SERPINE2, SESN2, SET, SF3B2, SF3B6, SFN, SFPQ, SFT2D1, SGCB, SGK1, SH2D4A, SH3GLB1, SH3KBP1, SHMT2, SHOC2, SIGMAR1, SKP1, SLAIN2, SLC16A3, SLC20A1, SLC25A3, SLC25A37, SLC25A39, SLC25A5, SLC27A5, SLC29A1, SLC38A1, SLC38A2, SLC38A5, SLC39A14, SLC39A8, SLC3A2, SLC43A3, SLC4A7, SLIRP, SLK, SLTM, SLU7, SMAP1, SMARCA5, SMARCC1, SMC2, SMC3, SMC4, SMC6, SMDT1, SMIM26, SMNDC1, SMS, SMURF2, SMYD3, SNAI2, SNAPC1, SNAPC5, SNF8, SNRPA1, SNRPB, SNRPC, SNRPD1, SNRPD2, SNRPD3, SNRPE, SNRPF, SNU13, SNW1, SOD1, SOD2, SON, SP100, SPAG9, SPARC, SPART, SPATS2L, SPCS1, SPCS2, SPDL1, SPHK1, SPINT2, SPP1, SPTSSA, SQLE, SQSTM1, SREK1, SRGN, SRI, SRP14, SRP9, SRPX, SRRM1, SRRM2, SRSF1, SRSF10, SRSF2, SRSF4, SRSF6, SRSF7, SS18L2, SSB, SSBP1, SSNA1, SSR1, SSR2, SSR3, SSR4, SSRP1, STC1, STC2, STEAP1, STEAP1B, STIP1, STK17A, STMN1, STMP1, STRAP, SUB1, SUPT16H, SUZ12, SWAP70, SYCP2, SYNCRIP, SYNE1, SYNGR2, TACC1, TAF1B, TAF1D, TAF7, TAF9, TAGLN2, TAOK3, TAPBP, TARS1, TAX1BP1, TBC1D15, TBCA, TBX3, TCEAL3, TCEAL4, TCEAL8, TCEAL9, TCERG1, TCF4, TEAD1, TERF2IP, TEX10, TFAM, TFPI2, TGFBI, THBS1, THOC2, THRAP3, THUMPD2, TIAL1, TIMCC, TIMM17B, TIMM21, TIMM44, TIMM8B, TIMP1, TIMP2, TK1, TKT, TM4SF1, TM9SF3, TMED4, TMED9, TMEM106C, TMEM123, TMEM147, TMEM14B, TMEM14C, TMEM158, TMEM167A, TMEM219, TMEM223, TMEM230, TMEM258, TMEM263, TMEM33, TMEM50A, TMEM59, TMEM97, TMF1, TMSB10, TMSB4X, TMX2, TNC, TNFAIP8, TNFRSF12A, TNFRSF17, TNFRSF18, TNNT1, TNPO1, TOMM22, TOMM6, TOMM7, TOP1, TOP2A, TOP2B, TPBG, TPD52, TPD52L2, TPGS2, TPM1, TPM2, TPM3, TPM4, TPR, TPT1, TPX2, TRA2A, TRA2B, TRAM1, TRIB3, TRIM44, TRIP11, TRIP12, TRIP13, TRMT112, TSPAN5, TSPO, TSTD1, TTC3, TTL, TUBB2B, TUBB6, TUBGCP2, TUFM, TUSC3, TUT4, TWIST2, TXN, TXN2, TXNDC12, TXNIP, TXNL1, TXNRD1, TYMS, U2SURP, UACA, UAP1, UBA52, UBB, UBC, UBE2C, UBE2D2, UBE2D3, UBE2I, UBE2J1, UBE2L3, UBE2N, UBE2R2, UBE2T, UBE2Z, UBE3A, UBL5, UBXN4, UCHL1, UCHL5, UFC1, UFD1, UGCG, UPF2, UPF3B, UPP1, UQCC3, UQCR10, UQCR11, UQCRB, UQCRC2, UQCRFS1, UQCRH, UQCRQ, URI1, UROD, USP1, USP16, USP47, UTP11, UTP14A, UTP4, UXT, VAMP5, VAMP8, VCL, VCP, VDAC2, VEGFA, VEGFC, VIM, VKORC1, VPS26A, VPS29, VPS35, WAC, WAPL, WBP11, WDR43, WDR83OS, WIPI2, WNT5A, WTAP, WWTR1, XBP1, XRCC5, YARS1, YBX1, YBX3, YIF1A, YTHDC1, YWHAB, YWHAE, YWHAH, YY1, ZBTB38, ZBTB7A, ZC3H13, ZC3H15, ZCRB1, ZFAND5, ZFAND6, ZFP36L1, ZFP36L2, ZMAT2, ZNF146, ZNF24, ZNF292, ZNF302, ZNF326, ZNF638, ZNF644, ZNF706, ZNHIT1, ZWINT
